Gene lists read by software from the paper's tables and supplementary files (Rummagene). Names were converted to human gene symbols, whatever the organism studied; row order is not kept.

Genes (9): MMP2 IL6 TNF MMP9 STAT3 IL1B TP53 AKT1 PIK3CA
Column: 13018_2021_Article_2417.nxml--Gene
Caption: and 32 autophagy-related drugs were identified as potential agents used for LDD therapy (Table **6**)  Candidate drugs targeting genesSTAT3TNFAKT1TP53IL1BPIK3CAMMP2, MMP9MMP1, MMP13MMP9IL1A, IL1BIL6MMP2

Paper: PMC8043061
